Source: Rummagene, which extracts columns of genes from supplementary tables. Genes are given as human symbols even where the study used another organism, and not in the table's order.

Genes (6): ALCAM, DAAM1, FOXP4, GNPDA2, GYPC, UBE2U
Column: 12931_2017_581_MOESM1_ESM.docx-7-Nearest_gene_s

Genes (10): ALCAM, DAAM1, DIPK1A, FOXP4, GFPT2, GNPDA2, GYPC, SEH1L, SLC45A1, UBE2U
Column: 12931_2017_581_MOESM1_ESM.docx-9-Nearest_gene_s

Paper: PMC5437638
